Paper: PMC10957690
Source: Rummagene, which extracts columns of genes from supplementary tables. Genes are given as human symbols even where the study used another organism, and not in the table's order.

Column: 432_2024_5651_MOESM2_ESM.xlsx-sheet1-Supplementary_Table_S1_List_of_38_NRGs_analyzed_in_the_present_study
Genes (38): S100A12, CXCL5, CXCL8, LUM, BHLHE40, CD74, FCER1G, CCL4, HES4, FAP, VCAN, CREM, PTGS2, CXCL1, CCL20, MAFG, APOA2, COL1A1, IFIT1, NFE2L2, CSF3R, TXNIP, COL3A1, MMP8, ELL2, S100A9, MMP14, SPP1, CXCL2, SPI1, S100A8, CXCL14, IL1B, COL10A1, ISG15, MMP11, CXCL3, ITGA1

Column: 432_2024_5651_MOESM4_ESM.xlsx-Sheet1-List_of_340_DEGs_between_neutrophil_subtypes
Genes (334): COL8A2, PLAT, PDGFRB, MYC, SPARC, EDIL3, FILIP1L, SHISA6, ENO2, LAMA4, CILP, LOXL2, SNAI2, MFAP4, MMP13, SULF1, COL6A2, OMD, LRRC15, SDR16C5, ITGB5, ADM, BCAT1, MMP11, MXRA5, PXDN, MATN3, BRINP3, OLFML2B, GXYLT2, COL5A1, RAB23, FSTL1, PTK7, FERMT2, GRP, RAB31, XYLT1, GAS1, ITGBL1, CEMIP, GLYATL2, SPOCD1, NOX4, MICAL2, SMOC2, RUNX2, ACTN1, PLOD2, FBLN1, COL6A1, SLC2A10, LMCD1, EVA1A, GNLY, CTHRC1, TPM1, DACT1, LRRC17, STMN2, INHBA, PAM, KIAA1549L, TSPAN2, P4HA3, HEPH, SDC1, TIMP3, NID2, GALNT10, ARSI, PLEKHS1, SPIB, COL10A1, COLEC12, PPFIBP1, TMEM45A, C14orf132, VCAN, PODN, SERTAD4, GRHL3, GPX8, PTGFRN, THBS2, PCDH7, CCL5, MMP3, CP, DCN, STK38L, INHBB, ZBTB7C, SPON1, SYNDIG1, COPZ2, TNC, ELN, QPCT, PPARGC1A, TENM4, SPP1, FAP, COL5A3, WLS, SDC2, LIPH, MYL9, LMO7, MAP2, PCOLCE, NID1, C5orf46, CXCL8, CORIN, PDPN, C1QTNF3, SFRP2, ITGA11, ACTA1, ISM1, TGFB2, GPRC5A, NEGR1, SULF2, ANKRD1, ADAMTS12, MYLK, CERCAM, PLXDC2, SLITRK6, OLFML3, RGS4, CHST6, ABCA12, BGN, CALD1, PRSS23, UNC5B, ITGAV, HSPG2, MYOF, GREM1, MMP2, SELL, GPC1, CEACAM6, TGFB1I1, SGIP1, FOXQ1, COL11A1, TSHZ3, FHL2, CD109, GLIS3, THBS1, SALL1, SRPX2, ADAMTS16, SGCD, HTRA1, LTBP2, MXRA8, ALCAM, C3orf80, SLC24A2, ZNF469, PMEPA1, MFAP5, S100A2, COL12A1, CYP27C1, RIN2, LAMC2, HMCN1, EDN3, ISLR, RARRES2, BICC1, SCG5, SERPINF1, MALL, EPPK1, MMP1, CNN3, CRISP3, PRKG1, CLDN1, TPSB2, CD55, FKBP10, SPOCK1, CYS1, CTSK, ST6GAL2, PALLD, EGLN3, SFRP4, CREB3L1, GJA1, ADAMTS2, FBLN2, TAGLN, KANK4, PLA2G2D, SALL4, GPC6, FRMD6, GLIS2, CCR7, PMP22, TIMP2, CILP2, EDN2, COL2A1, SPINK1, ZFPM2, IGFBP5, LUM, CHSY3, TOX3, MMP14, THY1, KRT14, FGF1, CSPG4, MYO1D, KRT16, PLAU, CHI3L2, IBSP, ART3, NT5E, SERPINE1, AHNAK2, RAI14, EFEMP2, FDCSP, FST, LAMB3, COL8A1, ANGPTL2, PDGFC, GPC4, CPA3, TPM2, KRT80, MN1, EMILIN1, CST1, SHC4, COMP, DPYSL3, LIMCH1, VGLL3, DIO2, KCND2, ASPN, PTPRD, FIBIN, PRRX1, EDNRA, SCNN1A, ENPP1, CDH2, PPEF1, FN1, ANKH, NPR3, SMR3B, CDH19, HSD17B6, MSRB3, TSPAN8, SEMA3C, MFAP2, EVC, CDH11, GLT8D2, HTRA3, CRYAB, DKK3, COL3A1, COL1A2, AEBP1, TNFAIP6, CLEC5A, PRR16, F13A1, SUGCT, CCL19, TREM1, GJB2, NUAK1, TANC2, EPYC, FNDC1, TCL1A, ACTA2, PDGFRL, COL6A3, WNT2, LOXL1, S100P, C1orf116, LOX, HAPLN1, ECM1, ANTXR1, GALNT5, TGFBI, BMP8A, CD8A, GZMB, NANOS1, LRP1, COL1A1, CNN1, C1QTNF6, MAP1B, ADAM12, COL5A2, BNC2, FBN2, FBN1, SLC44A4, KIF26B, P4HA1, CXCL13, KRT23, NKG7, MRC2, CCDC80, POSTN

Column: 432_2024_5651_MOESM5_ESM.xlsx-Sheet1-Univariate_cox_analysis_of_OS-related_DEGs_between_neutrophil_subtypes
Genes (71): PMEPA1, ANGPTL2, GREM1, TGFBI, ECM1, NOX4, MICAL2, POSTN, BRINP3, SELL, THY1, EGLN3, BGN, EPPK1, UNC5B, MYO1D, PDGFRB, RAB31, SPOCK1, THBS1, NKG7, EDNRA, S100P, CXCL13, DACT1, COL1A1, COL5A1, KRT80, ZBTB7C, ITGB5, LAMA4, C14orf132, SDC1, FDCSP, ISLR, HSPG2, MMP11, CERCAM, ALCAM, ABCA12, MXRA8, GNLY, PPEF1, MMP14, GALNT10, SGCD, OLFML2B, COL5A3, TENM4, TIMP3, LTBP2, COL1A2, TCL1A, CREB3L1, ADAMTS12, PODN, SERPINE1, AEBP1, COL10A1, TREM1, HTRA3, BMP8A, ITGA11, COL6A2, LRRC15, LOXL1, CCL5, GZMB, SRPX2, SUGCT, GJB2
